Gene lists read by software from the paper's tables and supplementary files (Rummagene). Names were converted to human gene symbols, whatever the organism studied; row order is not kept.

Genes (15): AIF1, ARG1, BCL2A1, C5AR1, CD163, CSF1R, CYBB, FPR2, HBEGF, IL1R2, MMP9, THBD, TLR2, TLR4, VWF
Column: jcdd-09-00450.nxml--MNC; jcdd-09-00450.nxml--EPC; jcdd-09-00450.nxml--DMNC
Caption: CYBB, FPR2, CSF1R, TLR2, and TLR4, were identified as hub IRGs (HIRGs) (Figure 4D) (**Table 2**)  Functional roles of immune-related hub genesC5AR1MMP9CYBBFPR2CSF1RTLR2TLR4

Genes (15): AIF1, ARG1, C5AR1, CD163, CSF1R, CYBB, FPR2, HBEGF, MME, MMP9, NAMPT, THBD, TLR2, TLR4, VWF
Column: jcdd-09-00450.nxml--Degree
Caption: CYBB, FPR2, CSF1R, TLR2, and TLR4, were identified as hub IRGs (HIRGs) (Figure 4D) (**Table 2**)  Functional roles of immune-related hub genesC5AR1MMP9CYBBFPR2CSF1RTLR2TLR4

Genes (15): AIF1, ARG1, BCL2A1, BCL6, C5AR1, CD163, CSF1R, CYBB, FPR2, IL1R2, MMP9, THBD, TLR2, TLR4, VWF
Column: jcdd-09-00450.nxml--Closeness
Caption: CYBB, FPR2, CSF1R, TLR2, and TLR4, were identified as hub IRGs (HIRGs) (Figure 4D) (**Table 2**)  Functional roles of immune-related hub genesC5AR1MMP9CYBBFPR2CSF1RTLR2TLR4

Genes (7): C5AR1, CSF1R, CYBB, FPR2, MMP9, TLR2, TLR4
Column: jcdd-09-00450.nxml--Gene_Symbol
Caption: CYBB, FPR2, CSF1R, TLR2, and TLR4, were identified as hub IRGs (HIRGs) (Figure 4D) (**Table 2**)  Functional roles of immune-related hub genesC5AR1MMP9CYBBFPR2CSF1RTLR2TLR4

Paper: PMC9781048
